Gene lists read by software from the paper's tables and supplementary files (Rummagene). Names were converted to human gene symbols, whatever the organism studied; row order is not kept.

Genes (13): MT-ATP6, MT-CYB, MT-ND4L, MT-ND2, MT-CO2, MT-ND5, MT-ND1, MT-ND6, MT-CO1, MT-ATP8, MT-ND3, MT-CO3, MT-ND4
Column: 41598_2023_Article_34608.nxml--Unnamed_0
Caption: generally small25, and the variation range of the nine sequences base A was ± 0.0**1**  Analysis of nucleotide variation sites of protein-coding genesATP6ATP8COICOIICOIIICYTBND1ND2ND3ND4ND4LND5ND6

Paper: PMC10188531
